Paper: PMC9648797
Gene lists read by software from the paper's tables and supplementary files (Rummagene). Names were converted to human gene symbols, whatever the organism studied; row order is not kept.

Column: aging-14-204358-s001.xlsx-DEGs_of_COPD-geneNames
Caption: with COPD, and the detailed information regarding the included subjects can be accessed in **Supplementary File 1**
Genes (241): OLIG1, CHCT1, MYBL1, IL1R1, RGS9BP, CCN4, TLL1, RXRG, FASLG, SLITRK2, CKLF, CTH, FGF7, IFIT2, NUDT11, CYP27B1, VCAN, IGFBP1, ASB16, TF, MND1, DBH, IGFBP3, HSPH1, OASL, SERPINB4, CRIP1, MDGA1, SLC22A16, LOX, PARP4, PRR13, ENPP1, SLC16A7, ALDH1B1, ANKRD7, DNAJC2, ZBTB2, PODN, FAM162B, ZBP1, GCC2, POTEE, CXCL6, TMEM38B, B3GAT1, CARD16, IFI44L, LAIR2, RERGL, WNT3A, PCDH17, HLA-DQA2, INHBB, EPS8, DTNB, RGS9, SERPINF1, LMOD3, BSN, CORIN, OLFM4, DOK7, AMY1C, KCNN2, H4C5, SECTM1, UAP1, NLRC3, CALCR, SAP30, DAO, GRAMD2A, MYOZ1, TNNI2, KCND2, CLC, COL24A1, ZC3H7B, ZNF205, ELMOD1, LRP4, NES, PRX, DAGLA, PIAS4, CCND1, CAPZA2, COL5A3, NGEF, ORM1, KCNA4, PEX6, STEAP2, OR2A25, ELL2, NMU, SH3GL3, CHST6, MLF1, SLC16A12, SLC30A1, S100A1, C1QTNF6, KLHL15, TBX2, CCDC68, GJB2, SLC19A3, PDGFRA, CXCL9, CNTFR, C10orf67, STEAP1, MYOZ3, PZP, MYH15, HPGD, RANBP9, APOBEC3H, EOMES, SCRG1, CATSPERB, AQP12A, CXCL10, CST2, ABCB1, ACTG2, ZBED2, KLRC1, ITGA11, CD244, HERC6, NID2, BZW1, HPSE2, AASS, ANXA2, PLD5, PRPH, GOLM1, COL5A2, FLYWCH2, CNTN5, SYP, NEK2, MXRA5, NOS2, CCL1, FOXD2, TPBG, CRHBP, SEC24D, KRT27, ST13, ITGB3, RIF1, SLITRK4, HOXB7, ARHGEF15, CST1, PTPN6, CSF2, FSTL1, NPAS2, CNTN3, RIMS3, FBXL16, SULF1, SH2D5, ENOX1, RAMP2, S100A3, TTL, STARD9, CLDN14, NAF1, IFI27, TMEM139, ROR2, KCNH2, KIF17, DLGAP5, KLRG1, ZNF286A, BTN2A1, OAS1, PDGFB, PTH1R, BTNL9, SERPINB3, ART4, ANGPTL7, CCDC138, MASP1, RNF166, LYPD2, HFM1, NHERF2, SPTBN4, GPR27, KIF25, GZMH, XK, DPT, SEMA3C, TBX21, GPR146, CYP1B1, TCF7L2, COL10A1, ICMT, ADAMTS3, CRMP1, GATA6, RFPL1, NKG7, THBS1, ANLN, HSD11B2, PLEKHG6, SOSTDC1, CCNB1, SLC6A14, ASPH, KCNIP1, PCP4, OTULINL, C1GALT1, SLC14A1, GDPD3, HOXA9, RUNX2, ADORA2A, CDH2, SMN1, HSF2BP, ARVCF, DPP6, DDX43, UCP2
